Paper: PMC9839314
Source: Rummagene, which extracts columns of genes from supplementary tables. Genes are given as human symbols even where the study used another organism, and not in the table's order.

Column: nihms-1700422.nxml--Gene
Caption: An estimate of penetrance for each actionable variant is presented in **Table 2**  Estimated Penetrance in 114a Participants with Actionable Variants (n=116)Tier 1 variantsLDLRAPOBPCSK9BRCA1MalesFemalesBRCA2MSH6MSH2PMS2MLH1Overall penetrance of Tier 1 variantsNon-Tier 1 VariantsAPCTNNI3MYPBC3MYH7MYL3DSC2PKP2DSPKCNQ1KCNE1KCNH2SCN5ACOL3A1FBN1HFEMaleFemaleF5PALB2CHEK2RETCACNA1SACADMRYR1Overall penetrance of non-Tier 1 variantsOverall penetrance
Genes (9): ACADM APC CHEK2 COL3A1 F5 HFE PALB2 RET RYR2
